Paper: PMC8958254
Gene lists read by software from the paper's tables and supplementary files (Rummagene). Names were converted to human gene symbols, whatever the organism studied; row order is not kept.

Column: mmc1.docx-0-Abbreviation
Caption: Tables S1Supplementary material
Genes (92): ACE2, TERT, MTTP, SOCS6, KLRK1, HDAC9, HECW1, MVP, SKIC3, CFTR, LYST, UCN2, GNAL, SKI, ZCCHC7, RP1, NOX5, LCA5, TBP, TMPRSS11D, ALMS1, SP1, SERPINA1, PARP4, APP, DNAJC13, TICAM1, GBP1, AKR1C3, HHLA1, FUS, FREM1, NEMF, FBXW7, CFLAR, RBM7, IFI6, IL6, WWP1, OAS1, CREB1, ALDH7A1, PRR5L, DUOX2, PZP, AOPEP, CC2D2A, BBS2, F8, IKBKG, PML, SERPINB1, RICTOR, SREBF1, TRAT1, DIS3, KSR2, DAXX, TENT4B, GRB10, MAP4, PLXNA2, SERPINA10, CETP, XDH, TEP1, RPGRIP1, POLR3A, PRKD1, VWF, A2M, NPC1, TRIM63, SERPINB2, BCL2, ZNF598, LTN1, UBTF, CTCF, PKHD1, TAB1, GNAS, DNAAF2, DYM, RSPH6A, SCNN1D, IFT80, SOAT1, PEG10, RPA1, NEDD4, GGA1
